Gene lists read by software from the paper's tables and supplementary files (Rummagene). Names were converted to human gene symbols, whatever the organism studied; row order is not kept.

Genes (5): TLR3 TLR4 TLR7 TLR8 TLR9
Column: pone.0065921.s001.docx-0-Receptor
Caption: (DOTAP) (ssRNA) and TLR9 with CpG-ODN. For doses and source of TLR agonists see **Table S1**  TLR agonists and doses used for HBECs and PBMCs.(DOCX)  Click here for additional data file

Paper: PMC3688823
